Paper: PMC12000308
Source: Rummagene, which extracts columns of genes from supplementary tables. Genes are given as human symbols even where the study used another organism, and not in the table's order.

Column: 41598_2025_96063_MOESM1_ESM.xlsx-Sheet1-Unnamed_5
Genes (134): ABCC2, AGBL1, AGRN, AHI1, ALG12, ALG6, AMBP, ANKRD11, APOA1, AR, ARX, ATIC, ATN1, ATP2B2, ATP6V1A, BBOX1, BRD4, CABP1, CAMK4, CD36, CHD2, CHD8, CHD9, CIC, CLTC, CPEB4, CRYGD, CTCF, CUBN, CYP24A1, DDHD1, DEAF1, DLL1, DNAH17, DNAH8, DOCK11, DRD2, EHMT1, ENDOU, EPB41L1, ERCC6L2, FKRP, FLNB, GATAD2B, GH1, GRB2, HCN1, HNRNPDL, HSPB1, IDH2, IGF1R, INTS1, IQSEC2, IRF3, IVD, KCND2, KCND3, KDM5B, KIF1B, KIF20B, KLF7, LAMB2, LAMC3, LFNG, LRBA, LRRC4, MNT, MTOR, MYH14, MYH4, MYH7, NAA15, NAV1, NCKAP1, NF1, NIPA2, NKX2-5, NOTCH4, NRXN1, NTRK3, OPN4, PACS2, PAFAH1B1, PAK3, PCDHA4, PDHA1, PEX7, PLXNA3, POC1A, POGZ, PRKG2, PRPF8, PSG2, PTK7, PTPN11, PTPRB, PXDN, RAI1, RIN2, ROBO2, RYR2, SBF1, SCN1A, SCN2A, SETBP1, SETD1A, SEZ6L, SHANK2, SHANK3, SKI, SLC6A7, SLX4, SMG6, SPEG, SPTBN1, STS, STXBP1, SYN1, SYNGAP1, TAOK1, THOC2, TMC2, TMLHE, TMTC3, TRMT2A, TTN, UBR4, UGT1A6, UNC5D, UPF3B, VPS13B, ZBTB18, ZMYM2, ZNF292
